Paper: PMC3726479
Source: Rummagene, which extracts columns of genes from supplementary tables. Genes are given as human symbols even where the study used another organism, and not in the table's order.

Column: pone.0070030.s005.docx-0-Abbreviation
Caption: Fast Real-Time CRSystem. qRT-PCR was performed as described before, and using primers described in **Table S4**  Sequence of primers for the indicated genes used in qRT-PCR. (DOCX)  Click here for additional data file
Genes (15): COPS3, ELAC2, EPN2, FLII, LLGL1, MED9, MYBBP1A, PEMT, RAI1, RPA1, SHMT1, SREBF1, TNFSF13, TP53, TRIM16

Column: pone.0070030.s002.docx-0-symbol
Caption: differentially expressed in the two cell types (FDR<0.1 and >50% change in expression level) (**Table S1**)  List of genes significantly repressed or induced by VHL in 786-O cells. Fold change represents VHL (+)/VHL(−) ratio.(DOCX)  Click here for additional data file
Genes (916): AARS1, ABCG2, ABHD5, ACADVL, ACAT1, ACOT2, ACP1, ACRV1, ACTR10, ADAP2, ADARB2, ADD1, ADGRL1, ADIPOR2, ADRA2A, AFF3, AFG3L2, AGAP3, AHCY, AK9, AKAP10, AKAP8L, AKR1B1, ALCAM, ALDH1A1, ALDH1B1, ALDH4A1, ALDOA, ALG10, ALPP, AMPD1, AMPD3, ANAPC1, ANGPT1, ANK3, ANKMY1, ANKRD13A, ANKRD9, ANP32A, ANXA1, ANXA3, ANXA8, AP1M2, AP2B1, APBA3, APLN, APOA1, APOL1, APOL2, AQP5, ARFGEF3, ARHGEF17, ARL4C, ARPC1B, ARTN, ASIP, ASS1, ASXL3, ATOH8, ATP5ME, ATP6V1C1, AURKB, AUTS2, BAAT, BACE2, BANF1, BBS2, BCAM, BCAS3, BCAT2, BCL2A1, BCO2, BDH2, BDKRB1, BFSP2, BICD2, BIN2, BIRC3, BRD8, BRI3, BTN2A2, BUB1, BUD23, C11orf24, C11orf68, C1QBP, C22orf23, C3, C6orf52, CA12, CACNA1C, CACNB2, CADM1, CADPS, CADPS2, CALCR, CALU, CAMK1, CAMK4, CASP3, CASP4, CASP5, CAT, CAV1, CAV2, CAVIN2, CBS, CBX4, CBY1, CCDC88C, CCL18, CCL8, CCN6, CCNA1, CCSER2, CD44, CD99, CDC123, CDC42EP2, CDC6, CDCA4, CDCP1, CDH2, CDK14, CDK5, CDK6, CDKL3, CDKN1A, CDYL, CEBPA, CEP350, CFAP263, CFHR3, CFL1, CHCHD5, CHD1, CHIC2, CHORDC1, CHPF, CHRNB1, CHST11, CHST12, CHST3, CHST9, CIAO1, CITED2, CLDN4, CLDN7, CLDN8, CLDN9, CLIC3, CLK4, CLSTN3, CLTCL1, CNDP2, CNIH1, CNOT4, CNR1, CNTROB, COG8, COL12A1, COL27A1, COL2A1, COL4A1, COL4A5, COL4A6, COL6A1, COL8A1, CORO1B, CORO1C, CORT, COX6B2, CPA4, CPB2, CRABP2, CREB3L2, CRYAB, CRYBG2, CSMD1, CSTF3, CTHRC1, CTIF, CTSB, CTSK, CTTN, CXCL5, CXXC5, CYB5A, CYFIP2, CYP2A7, CYP2B6, DAB2IP, DACT1, DBNDD2, DBT, DCAF4, DCP2, DCTN2, DDAH1, DDX47, DEPP1, DGAT2, DGKD, DHCR24, DHRS1, DKK4, DLC1, DLGAP5, DLST, DMAC2L, DNAAF9, DNAI2, DNM1L, DNMT3B, DOCK1, DOCK2, DOK1, DPEP2, DTD2, DTWD1, DUSP16, DUSP6, DYSF, ECHS1, ECI1, EEF1B2, EFCAB11, EFNA2, EHHADH, EHMT1, EIF1AY, EIF2B5, EIF4A1, ELAC1, ELAC2, ELAVL1, ELF3, ELL, ELOVL5, EMG1, EML2, ENO3, ENPEP, EPB41L3, EPB41L4A, EPHA4, EPN2, EPN3, EPOR, ERBIN, ERC1, ERH, ERO1A, ERP44, ESAM, ESS2, ETHE1, EXOC4, EXOC6, EXOSC8, F3, FADS3, FAM193A, FAM53C, FARP1, FARP2, FAXDC2, FCGR2A, FERMT2, FES, FGFRL1, FHOD1, FIGNL1, FKBP3, FLG, FLII, FLNC, FLT1, FOXA2, FOXD1, FOXH1, FRAT2, FRK, FRMD6, FUT7, FUT8, FYB1, GABARAP, GADD45B, GALNT5, GAR1, GBP2, GCC2, GCDH, GCNT2, GCSH, GDAP1L1, GDF15, GDI2, GGT1, GGT5, GJA8, GLOD4, GMDS, GML, GMPR2, GNA12, GNAZ, GNB2, GNG11, GNL1, GON7, GPER1, GPR107, GPR174, GPR32, GPR6, GPRC5A, GPRC5D, GPX2, GRK1, GRSF1, GSG1, GSN, GSTA2, GSTZ1, GTF2IRD1, GYG2, H1-2, H4C5, H4C8, HASPIN, HAUS4, HBA1, HBEGF, HCRT, HEXA, HEXB, HINT1, HIPK2, HLF, HMGA1, HMGCS1, HMOX1, HOXD10, HPCAL1, HSP90AA1, HSPA8, HTR2C, ID3, ID4, IDUA, IER3IP1, IFI27, IFI30, IFI35, IFRD2, IFT122, IGF2BP2, IGFBP1, IGFBP6, IL12RB1, IL18, IL1RAPL2, IL27RA, IL3, IL6, IL7R, IMPA2, INHA, INIP, INPP1, INPP4A, INSL3, IPO4, IQGAP3, IRF9, ISOC1, ITGA7, ITIH1, ITPK1, ITPKA, JAG1, JRKL, JUNB, KAZALD1, KCNH2, KCNH7, KCNIP3, KCNJ3, KCNMA1, KCNMB4, KCNS3, KDM5B, KHDRBS2, KIDINS220, KIF16B, KIF3B, KIFC3, KISS1R, KLF3, KLF5, KLHDC3, KLHL4, KLHL5, KLK13, KMO, KRT16, KRT19, KRT35, KRT86, KRTCAP2, KYAT1, L1CAM, L2HGDH, LAMA2, LAMA5, LAMP5, LAP3, LARS2, LCP1, LGALS3BP, LHPP, LIF, LIPF, LLGL1, LMAN1, LMCD1, LMNB1, LMOD3, LOC102724197, LOXL1, LPIN2, LRFN5, LRPAP1, LRR1, LRRC8A, LSM4, LY6E, LY6G6C, MACROH2A1, MADD, MAGEA12, MAL2, MAMDC4, MAP3K8, MAP4K5, MAPK8IP2, MAPT, MCF2L, MCHR2, MCM8, MDC1, MED6, METTL3, MGARP, MICAL2, MINK1, MINPP1, MIS12, MKNK2, MKRN2, MMEL1, MMP14, MMP15, MMP20, MMP27, MMP8, MMS19, MNAT1, MOGAT1, MOV10L1, MPC1, MPPED1, MPRIP, MRC1, MRGPRX2, MRPL35, MRPS11, MRPS22, MRPS23, MRPS24, MRPS5, MTA3, MTDH, MTHFS, MTMR4, MTPN, MYBBP1A, MYEOV, MYH10, MYO1C, MYOZ2, N4BP2L1, NAGPA, NAIP, NAMPT, NAPG, NAV1, NCKIPSD, NCOR1, NDC80, NDUFV2, NECTIN4, NELFA, NEMF, NEUROD2, NFATC4, NFKB1, NFYA, NHLH1, NIBAN1, NID2, NKTR, NKX3-1, NKX3-2, NMU, NNT, NOP53, NOTCH1, NOX1, NOX5, NPC1L1, NPHS1, NPY5R, NR2C1, NR6A1, NRIP1, NRP2, NSMAF, NT5DC1, NT5E, NTRK2, NTSR2, NUB1, NXPH1, OAT, OAZ1, OLFM1, OPRM1, OR2A4, OR51B2, OR5I1, ORAI2, OSBPL10, OSTC, OTOF, OTUD4, P2RX1, P2RX3, P2RX5, P3H2, PABPC4, PAIP2, PAM, PAPOLA, PAPSS1, PARM1, PAX4, PAX8, PBX3, PCDHA3, PCGF1, PCLAF, PCM1, PCSK7, PDCD6, PDE4C, PDK2, PDP1, PDPN, PDXK, PEMT, PFN1, PGBD5, PGGT1B, PHB2, PHLDA3, PHLDB2, PHTF2, PIGK, PIK3R4, PIP4P1, PIWIL2, PKIA, PKN1, PKP1, PKP3, PLAC8, PLD2, PLD3, PLEK2, PLEKHA4, PLGLB1, PLGRKT, PLK2, PLPP3, PLXNA1, PMEPA1, PMP22, PNLIPRP1, PNMA1, POLI, POLR2A, POLR2G, POU2F2, PPA2, PPARD, PPARG, PPM1G, PPME1, PPP2R1B, PPP2R3C, PPP4R1, PQBP1, PRADC1, PRKAG2, PRKCA, PRKD1, PRKRIP1, PRMT5, PROS1, PRPF8, PRPSAP2, PRSS22, PRY, PSAP, PSMB4, PSMB6, PSMG2, PTGFR, PTMS, PTPN2, PTPN21, PTPN3, PTPRA, PTPRM, PTRH2, PTTG1IP, PUS1, PXDN, PYGO2, PZP, QSOX1, RAB29, RAB31, RAB9B, RABEP1, RANBP17, RANGRF, RAPGEF3, RARRES2, RARS2, RASA3, RASSF4, RCAN1, REEP6, RENBP, REPS2, RGL1, RGP1, RGS20, RGS4, RHBDF1, RHBDL1, RHO, RIMS1, RIMS2, RIPK4, RNASEH1, RNASEH2A, RNASEH2C, RNF31, RNF39, RNF4, RNF8, RNH1, RNPS1, RPA1, RPEL1, RPL26, RPL39L, RPL7, RPP40, RPS26, RPS27L, RPS3, RPS4Y1, RPS5, RPS9, RRAGB, RRM2B, RTN2, RTN4R, RTRAF, RUFY3, RUNX1, RXRA, S100A1, S100A4, SAFB2, SANBR, SARM1, SAT2, SCFD1, SCG3, SCN3A, SCNN1A, SDS, SEC16A, SEC61B, SEH1L, SELENOK, SEMA4B, SEMA5B, SEMA6A, SEPTIN6, SERPINB7, SERPINH1, SERPINI1, SERTAD2, SERTAD4, SGSH, SHMT1, SIVA1, SLC12A7, SLC16A2, SLC20A1, SLC22A23, SLC25A3, SLC30A9, SLC5A11, SLC6A15, SLC75A1, SLC7A5, SLCO3A1, SLF2, SLIRP, SMG6, SMURF1, SNAP25, SNAPC1, SNAPC5, SNRPE, SNTB1, SNX5, SORL1, SORT1, SOX17, SP8, SPATA9, SPEN, SPIDR, SPOCK1, SPTBN1, SPTLC3, SQLE, SREBF1, SRP19, SSU72, STAC, STAG3, STAMBPL1, STK35, STK38, STMN3, STOM, STX3, SYNCRIP, SYNE1, SYNGR2, SYNGR4, SYNJ2, SYPL1, SYT13, SYTL2, TAAR9, TACR1, TAF13, TAGLN, TARBP2, TAT, TBC1D3, TBL1XR1, TBX4, TCF4, TEDC1, TFCP2L1, TFPI2, TFPT, TGFA, TGFB1I1, TGM2, TGM5, TGOLN2, THOC1, THOC3, THY1, TIAM1, TIMELESS, TIMM8B, TIMP2, TIMP3, TINAGL1, TJP2, TK1, TLL1, TLN2, TLR10, TM4SF1, TMEM11, TMEM245, TMEM63A, TMPO, TMSB4X, TMX4, TNFAIP6, TNFRSF13B, TNFSF10, TNFSF13, TNP1, TP53, TP53AIP1, TP53TG3, TP63, TPD52L1, TPI1, TPR, TPST1, TPT1, TRAF4, TRAPPC1, TRD, TRIM13, TRIM16, TRIM34, TRIM43, TRIM6, TRIP10, TRIP4, TSKU, TSLP, TSPAN12, TSPAN13, TUBA4A, TUBB6, TWSG1, TXLNG, TXNRD2, TYROBP, UACA, UBE2F, UBR4, UCP2, UFM1, UGT1A10, UPK3B, UPP1, UQCC1, URB1, USE1, USP14, USP22, USP49, USP5, UST, UVSSA, VAPA, VCAM1, VEGFA, VN1R1, VPS52, VRK1, VWA5A, VWA8, WAC, WASHC3, WBP1, WDR18, WNT1, WNT10A, WT1, XYLT1, YAP1, YWHAQ, ZBED4, ZBTB16, ZBTB20, ZCCHC14, ZDHHC12, ZEB1, ZFP37, ZFYVE1, ZFYVE21, ZIC3, ZMYM2, ZNF12, ZNF135, ZNF157, ZNF165, ZNF185, ZNF217, ZNF22, ZNF318, ZNF331, ZNF337, ZNF358, ZNF385A, ZNF410, ZNF415, ZNF44, ZNF589, ZNF71, ZNF79, ZNF84, ZNF85
